Paper: PMC6019400
Source: Rummagene, which extracts columns of genes from supplementary tables. Genes are given as human symbols even where the study used another organism, and not in the table's order.

Column: pone.0199734.s001.xlsx-gene_expression-Unnamed_1
Caption: upregulated and 159 downregulated genes in OA chondrocytes in > 80% of 96 combinations (**S1 Table**)  Gene expression profiles.(XLSX)  Click here for additional data file
Genes (484): NICOL1, UBE2QL1, CILP, SPARC, TSPAN12, DTNB, ARHGEF40, KRT74, PTPRD, INHBA, TAGLN, LGALS1, CXCR6, NBEAL2, ICA1, CD99, CTHRC1, PTGER2, COL2A1, SLPI, MRGPRF, CCL20, MMP2, CEBPD, HEY2, SOD2, PDGFC, TUBB3, GLA, DKK3, ALDH1L1, PINLYP, BPHL, ELN, ANTXR1, TMSB4X, KCNN4, PXYLP1, HAUS7, EPHB2, ANOS1, IL6R, ZNF586, PXDN, TRPS1, PAX8, ARHGAP42, PLBD1, OPTC, GAB3, P3H1, TMEM121B, SERPINA5, SULT1C4, FILIP1, GPX7, IGSF21, CPQ, HKDC1, DSEL, CCDC3, CALM1, GPAT3, GJA1, RNPC3, TMEM100, EGR2, LTB, F13A1, FAM180A, GAS1, EGF, TFDP1, SAMD9, ECM2, HID1, ITPKC, ANG, SLC25A22, PTPN2, ANGPTL1, CHI3L1, LPAR6, NR4A1, PFKP, ELF3, LNX1, LDLRAD4, GYG1, AMPD3, MATN2, GPC1, TUBA1A, FAM174B, OR2T3, CDON, ADGRE5, CRLF1, COBL, HTRA1, AMDHD1, TMEM38B, PCLAF, CYP7A1, RAB23, CP, TPM4, UMODL1, C1QTNF7, COL6A1, HLA-DMA, DUSP14, ABI3BP, PIANP, CMIP, GLRB, GUSB, VEGFC, HSPB8, CDK6, HSD11B1, LOXL1, TTLL7, IFI44L, SULF1, SUSD2, S100A10, KCNT2, BIRC3, CNST, AKR1E2, LMNA, TUBB2A, SBK2, UACA, SAMD13, ISLR, BFSP1, ASPN, GAS2L1, LOXL3, LAYN, MMP11, SLC38A1, RTN1, ICMT, CLEC11A, DLX4, MICAL2, SCLT1, TPPP3, DKKL1, GRPR, GLRX, TNC, SFXN3, RAC2, FZD10, SLC27A3, BST2, TNFRSF12A, BEND6, ZEB2, MAGED1, MARCHF3, GDF5, AACS, LAMA4, CLIC3, RHOBTB3, ANGPTL2, COL18A1, GPRIN1, HIF3A, ALDH1A2, RRAGD, EZR, PHACTR2, PHC2, TYMP, COL8A2, GRIA2, EFNB3, PCOLCE, PDZRN3, MAMLD1, DCT, ITM2B, FSTL1, CHST11, SRPX2, NYNRIN, TLL1, ARHGEF16, OMD, GASK1B, ASAP2, ZNF365, AMIGO2, CRIP1, VKORC1, SMOC2, ATOSB, LCN2, HSD3B7, TPR, SGK1, C14orf180, EVI2A, DIO3, MAP3K5, IFIT1, NAP1L2, INTU, PCDH9, AIFM3, COL12A1, CCDC80, ENPP5, LPAR4, FAT1, JMJD7, H1-2, MSX1, BEND7, TRPV2, CLEC3B, ANXA4, LRP12, GNG11, OPRL1, NTF3, DEPP1, FOXO1, CELF6, AOC2, C1orf54, IGFBP7, CEP85L, JDP2, CDK1, RASGEF1A, ZNF746, GALNT1, STK31, DAW1, SERTAD4, APOD, SRPK3, SORBS2, FOXRED1, CEP15, FGF18, KREMEN1, ADGRG2, ABCA6, BEX2, NELL1, CCDC57, DLX3, PLXNA2, MMP3, AGPS, CCND1, SLC25A37, HMX1, ARG1, WFDC2, SERPINE1, TNFRSF9, SMOC1, ATP8B4, RRM2, BEST1, GRN, CKAP4, DIRAS3, PLOD1, COL6A3, MICOS10-NBL1, DPY19L2, COL6A2, OGN, DENND2D, VCAN, GCHFR, FZD1, TRAK2, CATSPER2, TGM2, HSD17B14, KLF2, NAMPT, HCFC1R1, MYL5, WFDC1, NOS2, NREP, EPDR1, MPDZ, HIVEP1, RNF217, COL3A1, FAP, CFAP126, CRTAC1, MTUS2, SCO2, GPC5, PPIC, IGFBP5, RAB31, G0S2, HERC5, STX2, LRRC39, GARIN5B, CRISPLD2, EFCAB13, CYSLTR1, MXRA5, SERINC4, TAOK3, TTC17, CYBRD1, NPEPL1, DOK1, HLA-DRB5, C10orf105, CAPS, PLTP, TGFB3, PLPP1, GKAP1, LYPD8, HMOX1, ECM1, IFI6, GPX3, CFH, SEMA3C, KDELR3, ANK2, PDK4, AQP1, SPRY1, ALPI, DNAJC22, HLA-DRB1, BMP4, MMP19, COL9A3, TRIM6, SGCD, ERICH1, COL5A2, STON1, TSPAN2, FLI1, THEMIS2, COL1A2, OMA1, NR1I3, COL5A1, TNFSF11, CFAP54, ANPEP, TGFBI, PIK3R1, EPN3, CIMIP6, SERPINH1, GNG2, TMEM47, GGH, CRIP2, FBLN5, IL4R, KCNN3, S1PR3, FAM227B, S100A4, DUOX1, GLI3, TREM1, EXTL2, SPEF2, BTC, NR3C2, B3GNT4, BMP1, TMEM59L, CTSZ, C4BPA, TMSB10, FAM221B, PARM1, RAB7A, CDCA3, ACAN, PRR4, BCL6, SH3KBP1, NID2, ACKR3, DIXDC1, OLFML3, POGLUT2, RAMP3, C1orf115, SLC6A16, FGF14, PRSS23, CYP4F11, KDM7A, HHIP, CHMP4C, PTGES, LAMA5, SIX3, ZNF304, BMAL2, ZNF485, LSP1, ZNF544, LOXL2, ARSK, C2, FADS2, NEXN, OR52A5, ZNF302, DZIP3, DPT, LRRC17, FGF13, DIO2, PTHLH, ARHGAP44, EFNA1, CLIC5, COPZ2, MTRFR, ZWILCH, PMAIP1, GFRA2, MYO1B, TUSC3, RAI14, SYNC, VSIR, P4HA3, PPP1R14C, PM20D2, MYO5C, CD300C, MXRA8, ANO9, NT5DC2, STMP1, MYO6, APCDD1L, ANGPTL7, ELL2, ELOVL4, TXLNG, RPL41, MAST4, ENC1, B3GNT2, FHOD1, GLT8D2, DIRAS1, TMEM192, PDZK1IP1, STEAP4, MPC1, SLC16A10, ATP1A3, TNFAIP6, MYADM, SUSD4, TXNIP, ST6GALNAC5
